Source: Rummagene, which extracts columns of genes from supplementary tables. Genes are given as human symbols even where the study used another organism, and not in the table's order.

Genes (32): ALCAM APP CALCR CD274 CD52 CD6 CD86 CDH1 CHDH CRYGC CSPG4 EGF ESAM F11R GRN IGF1 IL6 KIT MIF MPZ NAMPT PDCD1LG2 PROS1 PTN SEMA3B SEMA3F SPP1 THBS1 THY1 TNFRSF9 TNFSF12 VEGFA
Column: 41467_2023_44210_MOESM5_ESM.xlsx-LR_HiMYC_vs_TRG-pathway_name
Caption: and their corresponding receptor, the collagen-binding integrin Itga2/Itgb1 on the epithelium (Supplementary Data file **3**)  Supplementary Data 3

Genes (41): AGRN ALCAM APP BST2 CALCR CD200 CD274 CD52 CD6 CD80 CD86 CDH1 CHDH CRYGC CSPG4 EGF ENTPD1 F11R FASLG FN1 GRN IL6 KIT LCK LIFR MIF MPZ NAMPT OCLN PROS1 PTN PTPRC PVR RNASE2 SEMA3B SPP1 THBS1 THY1 TNF TNFSF12 VTN
Column: 41467_2023_44210_MOESM5_ESM.xlsx-LR_NP_vs_HiMYC-pathway_name
Caption: and their corresponding receptor, the collagen-binding integrin Itga2/Itgb1 on the epithelium (Supplementary Data file **3**)  Supplementary Data 3

Genes (40): AGRN ALCAM APP BST2 CD274 CD52 CD6 CD86 CDH1 CHDH CRYGC EGF ENTPD1 F11R FASLG FN1 GRN IGF1 IL17A IL1A IL6 KIT LCK LIFR MIF MPZ NAMPT NCAM1 OSM PTN RNASE2 SEMA3B SPP1 THBS1 THY1 TNF TNFRSF9 TNFSF10 TNFSF11 TNFSF12
Column: 41467_2023_44210_MOESM5_ESM.xlsx-LR_PRN_vs_WT-pathway_name
Caption: and their corresponding receptor, the collagen-binding integrin Itga2/Itgb1 on the epithelium (Supplementary Data file **3**)  Supplementary Data 3

Genes (6): COL1A1 CXCL14 IQGAP3 STMN1 SULF1 THBS2
Column: 41467_2023_44210_MOESM7_ESM.xlsx-Sheet1-Gene_1
Caption: The predictive and prognostic relevance of the PRN-derived clusters (c**5**)  Supplementary Data 5

Genes (12): C7 CLCNKB COL4A5 EDN3 GPC3 ISL1 KCNAB1 LUZP2 PI15 SCN7A TCF21 WNT6
Column: 41467_2023_44210_MOESM7_ESM.xlsx-Sheet1-Gene_2
Caption: The predictive and prognostic relevance of the PRN-derived clusters (c**5**)  Supplementary Data 5

Paper: PMC10774315
